Paper: PMC7489253
Source: Rummagene, which extracts columns of genes from supplementary tables. Genes are given as human symbols even where the study used another organism, and not in the table's order.

Column: mmc2.docx-1-CCL1
Caption: Supplementary data 2
Genes (19): CCL7 CCL2 CCL19 CCL23 CCL22 CCL4 CCL17 CCL8 CCL25 CCL11 CCL26 CCL21 CCL20 CCL27 CCL5 CCL15 CCL13 CCL24 CCL3

Column: mmc2.docx-1-CX3CL1
Caption: Supplementary data 2
Genes (10): CXCL2 CXCL10 CXCL6 CXCL12 CXCL5 CXCL11 CXCL1 CXCL13 CXCL9 CXCL16

Column: mmc2.docx-1-IL-1α
Caption: Supplementary data 2
Genes (13): IL13 IL18 IL6 IL5 IL4 IL10 IL7 IL17A IL3 IL15 IL9 IL2 IL6R
